Gene lists read by software from the paper's tables and supplementary files (Rummagene). Names were converted to human gene symbols, whatever the organism studied; row order is not kept.

Genes (6): C7, ENPP3, F11, NDUFA2, PLEKHM1, TWF1
Column: fmicb-07-00266.nxml--DGGE_Bands
Caption: of homology search and closest matches for the sequences obtained are shown in Table **2**  Bacterial species identified in AK6 cultures and their phylogenetic affiliationsA1B2B3E4A5A6C7B8B9B10F11

Paper: PMC4776162
